Paper: PMC12647023
Source: Rummagene, which extracts columns of genes from supplementary tables. Genes are given as human symbols even where the study used another organism, and not in the table's order.

Column: fphar-16-1649314.nxml-TABLE_1-Gene_name
Genes (6): CDC25C, GPX4, HMOX1, PTGS2, SCD, SLC7A11
